Gene lists read by software from the paper's tables and supplementary files (Rummagene). Names were converted to human gene symbols, whatever the organism studied; row order is not kept.

Genes (115): PLD2 GGTLC1 SLC38A1 MARS1 GOT2 SLC6A18 SLC22A5 SPTLC2 GGCT PGLYRP3 FARSB SDS MAT2A SLC3A1 SARS1 SLC7A2 EPX SLC6A9 BHMT2 KYAT3 SLC36A1 FARSA GGTLC2 SLC38A2 SLC38A5 AGXT2 SPTLC3 FARS2 PXDNL GPT2 SFXN3 ETNPPL PTDSS2 SLC16A10 MTR TARS2 KYNU GGT7 AADAT ACY1 GPRC6A SLC36A4 AGXT THNSL1 SLC7A9 SLC1A5 SLC7A5 TAT PGLYRP1 SLC3A2 VPS29 SLC6A15 ACE2 ABCA1 DDC MAT1A GGTLC3 SLC38A4 MARS2 SHMT1 PTDSS1 SCLY CMA1 PGLYRP2 GPR139 IL4I1 SLC7A11 LPO TARS3 AARS2 GGT1 SRR KLK2 NDUFAB1 CLTRN SLC7A3 SLC38A3 SLC7A1 GGACT SLC36A2 SLC4A5 SLC7A8 GOT1 PLPBP CBS SLC7A10 SFXN1 SLC6A14 SARS2 SLC1A4 SLC36A3 PAH KLK1 AARS1 SPTLC1 PRDX6 SDSL KYAT1 PXDN SLC7A7 GGT5 SLC43A1 SHMT2 PGLYRP4 SLC7A6 PSPH PLD1 SLC43A2 GGT6 BHMT SLC6A19 GPT TARS1 MAT2B NAGS
Column: 44320_2026_231_MOESM5_ESM.xlsx-MetalinksDB_metabolite_links-gene_symbol

Paper: PMC13639010
